Gene lists read by software from the paper's tables and supplementary files (Rummagene). Names were converted to human gene symbols, whatever the organism studied; row order is not kept.

Genes (6): CIB1, SAMHD1, WRN, PIM1, SIRT1, DNAJA4
Column: fimmu-13-1037124.nxml--Target_gene
Caption: also been widely studied by many scholars as to the main target loci ( **Table 1**)  Summary of studies of CRISPR-Cas9 targeting HPV genesE7E6 E7SIRT1DNAJA4E6SAMHD1THZ1CIB1PIM1WRN

Paper: PMC9721393
